Paper: PMC10863210
Source: Rummagene, which extracts columns of genes from supplementary tables. Genes are given as human symbols even where the study used another organism, and not in the table's order.

Column: 12885_2024_11951_MOESM2_ESM.docx-0-Genes
Genes (7): ACSL4, AKT1, BCL2, GPX4, GAPDH, FTH1, SLC7A11
